Paper: PMC8756500
Source: Rummagene, which extracts columns of genes from supplementary tables. Genes are given as human symbols even where the study used another organism, and not in the table's order.

Column: mmc2.xlsx-Table_S3-Table_S3_Genes_on_9p_with_known_phenotypes_curated_from_the_literature_OMIM_GeneCards_MalaCards
Caption: Document S2. Tables S1–S3
Genes (54): ADAMTSL1, APTX, AQP7, B4GALT1, BNC2, CCDC107, CDKN2A, CDKN2B, DMRT1, DMRT3, DNAI1, DOCK8, ERMP1, EXOSC3, FANCG, FREM1, GALT, GBA2, GLDC, GLIS3, GNE, GRHPR, IFT74, IL11RA, INSL6, JAK2, KANK1, KCNV2, KLHL9, LRRC19, MLLT3, MPDZ, MTAP, MYORG, NFIB, NPR2, PAX5, PIGO, PLAA, RIC1, RIGI, RUSC2, SIGMAR1, SLC1A1, SMARCA2, SPAG8, SPATA6L, TEK, TOPORS, TPM2, TYRP1, UBAP1, VCP, VLDLR
